Paper: PMC7737761
Gene lists read by software from the paper's tables and supplementary files (Rummagene). Names were converted to human gene symbols, whatever the organism studied; row order is not kept.

Column: CJP2-7-75.nxml--Entity
Caption: cancer [14, 15, 16, 17, 18] were screened for other cases with FBXW7, CTNNB, PIK**3**  Mutations in colorectal neoplasmsSourceNumber of casesMutationsAKT1APCATMBRAFCTNNB1EGFRERBB4FBXW7FGFR2FLT3GNASHRASIDH1IDH2JAK2KDRKRASMETNOTCH1PIK3CAPTENPTPN11RB1RETSMAD4SMOTP53VHL
Genes (28): PIK3CA, VHL, JAK2, RET, FLT3, HRAS, ATM, IDH2, RB1, NOTCH1, PTEN, GNAS, SMAD4, PTPN11, APC, AKT1, IDH1, KDR, EGFR, MET, SMO, TP53, ERBB4, BRAF, KRAS, CTNNB1, FBXW7, FGFR2
